Paper: PMC8432830
Gene lists read by software from the paper's tables and supplementary files (Rummagene). Names were converted to human gene symbols, whatever the organism studied; row order is not kept.

Column: pone.0238757.s030.docx-0-Classification
Caption: **S15**  Informative genes for predicting cell-line responses for Cisplatin.We used the feature selection to identify informative genes for Cisplatin drug-response prediction. Genomic coordinates are based on build 37 of the human genome. We used information gain to rank the genes; a higher score indicates a more informative gene.(DOCX)  Click here for additional data file
Genes (12): CMTM3 CFAP45 MYO5C ITGA5 EFR3A BRD3 FUT2 BASP1 ID3 AKR1B1 CGN VIM

Column: pone.0238757.s030.docx-0-Regression
Genes (13): ESRP1 CLDN3 CGN CDC42BPG HRC SPINT1 KDF1 MAP7 MYO5C RAB4A CDH1 SYK LAD1

Column: pone.0238757.s033.docx-0-Classification
Caption: Informative genes for predicting cell-line responses for Etoposide.We used the feature selection to identify informative genes for Etoposide drug-response prediction. Genomic coordinates are based on build 37 of the human genome. We used information gain to rank the genes; a higher score indicates a more informative gene.(DOCX)  Click here for additional data file
Genes (16): RHOU RHPN2 EPS8 TRUB1 DDAH1 KRT18 CYB5A SPRY4 ARHGAP21 MARVELD3 TMEM171 SLC44A2 ADCY6 MTARC2 IFT88 HOOK1

Column: pone.0238757.s033.docx-0-Regression
Genes (13): SBSPON EPS8 EPB41L4B RHEB TJP1 PCCA CFAP90 TBR1 TMEM45B AQP11 RNF20 FAM111B RBP4

Column: pone.0238757.s035.docx-0-Classification
Caption: Informative genes for predicting cell-line responses for Paclitaxel.We used the feature selection to identify informative genes for Paclitaxel drug-response prediction. Genomic coordinates are based on build 37 of the human genome. We used information gain to rank the genes; a higher score indicates a more informative gene.(DOCX)  Click here for additional data file
Genes (13): HMGA1 SFPQ EBPL PHYHIPL IMMP2L ZNF625 CTNNA2 GALNTL6 CNOT11 EYA4 LMO2 DTNA CACNG8

Column: pone.0238757.s035.docx-0-Regression
Genes (16): ADAMTS3 ABCB1 CCDC170 B3GAT1 NOL4 SLC10A4 PIK3R3 PNMA8A ONECUT3 DLL3 CNTNAP2 TUBB2B PRDM6 ZFP36 DGKA MAP3K12

Column: pone.0238757.s034.docx-0-Classification
Caption: Informative genes for predicting cell-line responses for Gemcitabine.We used the feature selection to identify informative genes for Gemcitabine drug-response prediction. Genomic coordinates are based on build 37 of the human genome. We used information gain to rank the genes; a higher score indicates a more informative gene.(DOCX)  Click here for additional data file
Genes (13): LAD1 CAMK2G TEAD4 CFDP1 SLC44A2 CEP170B TNK1 HM13 YBX2 VSTM5 FAM174B RNF39 EFNA1

Column: pone.0238757.s034.docx-0-Regression
Genes (18): CHN1 NEK10 SHC2 ATP6V1C2 ZNF514 SCAI RUFY1 TLR2 PXYLP1 CA8 BICDL1 STK25 YBX2 TMEM177 ZFP3 MANSC1 MACROD2 ZNF793

Column: pone.0238757.s036.docx-0-Classification
Caption: S15–**S21**  Informative genes for predicting cell-line responses for Temozolomide.We used the feature selection to identify informative genes for Temozolomide drug-response prediction. Genomic coordinates are based on build 37 of the human genome. We used information gain to rank the genes; a higher score indicates a more informative gene.(DOCX)  Click here for additional data file
Genes (15): UTRN ZNF280D NSUN7 TJP1 AK1 PKN1 SYDE1 ARHGAP29 RARA CTU1 LARGE1 PARD6G TBC1D12 DOCK1 AGAP2

Column: pone.0238757.s036.docx-0-Regression
Genes (15): PTPN14 CASZ1 TJP1 GNG7 FAT1 DSTN ERRFI1 TEAD1 DDAH1 SLC44A2 SPN MGAT1 PLEKHA1 GAS2L3 CHST12

Column: pone.0238757.s031.docx-0-Classification
Caption: Informative genes for predicting cell-line responses for Docetaxel.We used the feature selection to identify informative genes for Docetaxel drug-response prediction. Genomic coordinates are based on build 37 of the human genome. We used information gain to rank the genes; a higher score indicates a more informative gene.(DOCX)  Click here for additional data file
Genes (17): DUSP5 EXT1 EIF3G CBR3 DAPK3 ELK3 ZC3H7B VGLL4 FLRT2 PLEKHG5 GPR176 SNAI2 TNK2 NCOR2 GADD45A PTK2 PRNP

Column: pone.0238757.s031.docx-0-Regression
Genes (15): CAPN15 EMP3 DAPK3 PIK3CG RAB34 PLEKHG5 CAVIN1 VGLL4 NFATC2 EIF3G ELK3 CSNK1E FLRT2 INPP5D ERBB2

Column: pone.0238757.s032.docx-0-Classification
Caption: Informative genes for predicting cell-line responses for Doxorubicin.We used the feature selection to identify informative genes for Doxorubicin drug-response prediction. Genomic coordinates are based on build 37 of the human genome. We used information gain to rank the genes; a higher score indicates a more informative gene.(DOCX)  Click here for additional data file
Genes (16): SLC27A2 GAL CGN CAMK2N1 LDAH TRMT10B PODXL SKAP1 CGB7 TMEM45B SCIN COMMD2 OSTC MXRA8 TMEM177 PTK2

Column: pone.0238757.s032.docx-0-Regression
Genes (16): NTAQ1 RIMKLA INHBB SPTSSB ICA1 TMEM219 ZFP3 ATP1B2 YBX2 CMAS TMEM177 MATN2 NEK10 PPM1H SBSPON GDA
